Paper: PMC12002938
Gene lists read by software from the paper's tables and supplementary files (Rummagene). Names were converted to human gene symbols, whatever the organism studied; row order is not kept.

Column: mmc1.docx-3-Protein_associated_with_myopathy
Genes (8): SELENON, ANO5, DES, LDHA, GAA, SLC22A5, FKRP, FHL1
